Paper: PMC9622871
Gene lists read by software from the paper's tables and supplementary files (Rummagene). Names were converted to human gene symbols, whatever the organism studied; row order is not kept.

Column: 41598_2022_21091_MOESM2_ESM.xlsx-tsea_summary_genes-SLC7A10
Caption: Highlight of reactions in Purine Synthesis (OAT**1**)  Supplementary Tables
Genes (17): ACP3, SLC9A4, GGTLC1, SLC7A3, IDI2, TECRL, ACSBG2, ABCB1, PLPPR5, SLC5A8, ACER1, SLC7A10, SLC2A2, HSD3B2, SLC5A12, B3GNT6, ADH7

Column: 41598_2022_21091_MOESM2_ESM.xlsx-tsea_summary_genes-FABP4
Caption: Highlight of reactions in Purine Synthesis (OAT**1**)  Supplementary Tables
Genes (14): ALPP, LDHAL6B, UGT2B4, ABCB1, PLA2G4E, INPP5J, UGT1A7, CA7, SLC22A8, FABP4, SLC18A1, CNDP1, UGT1A4, SLC22A6

Column: 41598_2022_21091_MOESM2_ESM.xlsx-tsea_summary_genes-SLC19A3
Caption: Highlight of reactions in Purine Synthesis (OAT**1**)  Supplementary Tables
Genes (12): SLC34A2, SLC22A8, SLC18A1, SLC19A3, SLC12A1, SLC26A4, PRPS1L1, SLCO1B1, CA6, ALPI, SLC12A5, AGXT

Column: 41598_2022_21091_MOESM2_ESM.xlsx-tsea_summary_genes-Unnamed_5
Caption: Highlight of reactions in Purine Synthesis (OAT**1**)  Supplementary Tables
Genes (10): PLA2G2F, UGT1A1, SLCO1A2, SLC12A1, SLC6A7, UGT1A4, SLC26A7, SLC22A11, GGTLC2, FABP2

Column: 41598_2022_21091_MOESM2_ESM.xlsx-tsea_summary_genes-Unnamed_6
Caption: Highlight of reactions in Purine Synthesis (OAT**1**)  Supplementary Tables
Genes (10): SLC24A2, AQP4, GUCY2C, MIOX, TKTL1, SLC22A11, SLCO1B1, SLC17A2, SLCO1A2, FABP9

Column: 41598_2022_21091_MOESM2_ESM.xlsx-tsea_summary_genes-Unnamed_7
Caption: Highlight of reactions in Purine Synthesis (OAT**1**)  Supplementary Tables
Genes (9): FABP7, UGT1A1, GK2, SLC6A18, SI, AQP4, CYP2C9, PLA2G2E, MIOX

Column: 41598_2022_21091_MOESM2_ESM.xlsx-tsea_summary_genes-Unnamed_8
Caption: Highlight of reactions in Purine Synthesis (OAT**1**)  Supplementary Tables
Genes (10): NEU2, GAD2, SLC6A18, HAO1, AQP4, FABP7, SLC6A19, TKTL2, SLC17A2, UGT1A10

Column: 41598_2022_21091_MOESM2_ESM.xlsx-tsea_summary_genes-Unnamed_9
Caption: Highlight of reactions in Purine Synthesis (OAT**1**)  Supplementary Tables
Genes (9): SLC6A19, SLC1A2, CYP2C9, SLC22A12, SLC26A3, GAD2, GALNTL5, GPX5, CYP4F8

Column: 41598_2022_21091_MOESM2_ESM.xlsx-tsea_summary_genes-Unnamed_10
Caption: Highlight of reactions in Purine Synthesis (OAT**1**)  Supplementary Tables
Genes (6): HAO1, ALDOB, SLC22A12, NT5C1B, SLC1A2, B4GALNT2

Column: 41598_2022_21091_MOESM2_ESM.xlsx-tsea_summary_genes-Unnamed_11
Caption: Highlight of reactions in Purine Synthesis (OAT**1**)  Supplementary Tables
Genes (5): UGT1A8, GALNTL5, ALDOB, UGT1A9, PGK2

Column: 41598_2022_21091_MOESM2_ESM.xlsx-tsea_summary_genes-Unnamed_12
Caption: Highlight of reactions in Purine Synthesis (OAT**1**)  Supplementary Tables
Genes (5): PGK2, CA1, GLT6D1, UGT1A9, SLC22A2
